Paper: PMC12730416
Gene lists read by software from the paper's tables and supplementary files (Rummagene). Names were converted to human gene symbols, whatever the organism studied; row order is not kept.

Column: biomedicines-13-03065.nxml-Table_2-mRNA
Genes (10): ACTB, APH1A, CTBP1, DTX1, HEY1, HEY2, JAG2, NOTCH4, TLE2, TLE4

Column: biomedicines-13-03065.nxml-Table_3-mRNA; biomedicines-13-03065.nxml-Table_4-Protein_ng_mL
Genes (9): APH1A, CTBP1, DTX1, HEY1, HEY2, JAG2, NOTCH4, TLE2, TLE4
